Paper: PMC11504031
Gene lists read by software from the paper's tables and supplementary files (Rummagene). Names were converted to human gene symbols, whatever the organism studied; row order is not kept.

Column: biomedicines-12-02403.nxml-Table_1-Code
Genes (14): FBLN1, PROS1, PROC, PLG, SHBG, APOC3, F10, TTR, GPLD1, BTD, RBP4, PRDX2, APCS, BCHE

Column: biomedicines-12-02403.nxml-Table_2-Code
Genes (38): CST3, HP, CLEC3B, AHSG, SERPINC1, FGB, C1QC, C4BPA, C1QA, LYZ, HPX, SERPINA3, A1BG, C5, KNG1, SELPLG, ECM1, TF, CD5L, B2M, C9, C3, APOC1, FGA, C1QB, PROS1, APOB, HBG2, APOF, SERPIND1, CRP, SERPING1, AZGP1, C1RL, CRTAC1, APOL1, RBP4, PLTP
